Paper: PMC12143341 (part 5 of 8)
Gene lists read by software from the paper's tables and supplementary files (Rummagene). Names were converted to human gene symbols, whatever the organism studied; row order is not kept.

Column: mmc3.xlsx-6_Blood_-_Cluster_Markers-Unnamed_34
Genes (375): PRR5L, ATP8A1, ZNF831, GPR68, GZMH, REL, FOSL2, CST7, CDKN2A, ENC1, ATXN1, FCRL6, PIK3AP1, CTSW, TTC16, TGFBR1, CKLF, B3GNT2, LAG3, GBP5, FXYD2, HLA-DQA2, ZEB2, ENPP5, GNG2, ARHGAP35, MPST, KLRK1, SH2D1A, MYBL1, QTMAN, WIPI1, ABHD17A, PPP2R5C, IRF1, CD244, RAB9A, RASGEF1A, SIPA1, SEC24C, AKNA, KLRC4, GPR137B, PLAAT4, ST8SIA4, IFI27L2, NR4A2, YPEL1, PIK3R1, PDCD4, DDAH2, ITGAL, ACBD5, CD99, C1orf21, MVB12B, TNFRSF9, RTP5, PRF1, KIF21A, FGR, KLRC2, NFKBIB, TESC, AGPAT2, HLA-DPB1, CD300A, S1PR5, PYHIN1, TOR2A, PSMB9, PSTPIP1, CNR2, FABP5, HLA-DRB5, TAP1, PDGFD, ARHGAP18, USP28, ITGB2, MMP23B, LITAF, IL10RA, RAB27A, STARD3NL, RAB29, SYT11, DKK3, PLEKHA2, KIR3DL1, RHOC, CD69, AHNAK, USP11, REEP5, DUSP2, ARHGAP26, CEP78, LGR6, NIN, TNFSF14, XCL1, SYNE2, HCST, FHL3, CD74, ABI3, ITGA4, CD8A, IL21R, LPCAT1, TSPAN17, CTSC, ABCA2, IDH2, PRKCB, HLA-DRA, TULP4, GZMA, PPP1R16B, EOMES, DAXX, DBN1, PARP8, CXCR3, RASSF1, MYO1F, DTHD1, RGS2, CXCR4, CASP3, PILRB, MIDN, KIF13B, MT2A, CLEC2B, HENMT1, KLRC1, PTMS, YARS1, PATL2, PLSCR1, CHPT1, SLF1, ZFP36, CHD9, ACSL5, B4GALT1, GFI1, PTPN22, TIPARP, CD8B, AGK, ACOT9, SEMA4A, CTNNBIP1, KLF10, SLAMF6, MTFP1, JAKMIP1, AKIRIN2, ARL4C, MED15, PARVG, PPP2R2B, IVD, KLRC3, RRAS2, PVRIG, GUK1, HLA-DMB, ANXA2, GZMK, VIPR2, RHBDF2, POFUT4, PTGDR, IL2RB, CD70, PDCD1, CD2, GZMM, PLCG2, HLA-DQB1, CHST12, TOX, RALGDS, YBX3, GABARAPL1, MAP3K8, SYNE1, CYBA, PIP4K2A, KLRD1, RAB37, GAB3, SLC75A1, TPRG1, PDLIM1, MT1F, PTPRCAP, ASB2, TUBB4A, CXCR6, JAKMIP2, PLEK, HLA-DQA1, MRPL10, ID2, HERPUD1, ATP2B4, ARAP2, DYRK1B, CCR5, S100PBP, AOAH, RNF167, SESN2, WIPF1, CMC1, GALNT11, DNAJC1, RUNX3, SERTAD3, AUTS2, IFNGR1, AGTPBP1, KLHDC4, PPP1R18, GPR174, CYRIA, FYN, PDZD8, TIGIT, NCALD, CYB561, GPR65, ADRB2, TGFBR3, CAPN2, CLSTN3, RFTN1, PLAAT3, HLA-DMA, TNIP3, PYCARD, GYG1, IL32, APMAP, KLRG1, RGS3, SH3BP2, FYCO1, EPS15, SNX18, SYTL2, ADAT1, MVD, SYTL3, ARHGAP25, PITPNC1, CBLB, CPNE2, PAM, FBXO6, PTTG1, XCL2, PMAIP1, CCDC102A, SMS, VPS37B, SMAD3, RNF19A, NRAS, MIB2, ACAA2, TP53I11, ADGRG5, CHN2, COL6A2, PRKCH, IFT25, HOPX, NINJ2, ANTKMT, CLIC1, CHI3L2, MAPK1, RGS1, PTPRE, TPST2, MSC, STOM, ITPRIP, SLC27A3, MT1E, CLIP4, MS4A1, DUSP1, NIBAN1, TSEN54, SMAGP, GSE1, NAA50, FASLG, CD63, STK17A, MCOLN2, CDCA7, G6PD, GLTP, CLDND1, CASP7, NKG7, F2R, STX11, TNFRSF1A, ICAM1, CLIC3, E2F3, ATG2A, MATK, C5, SASH3, NEK7, APOBEC3H, CD81, HLA-DPA1, TMEM109, LYAR, NCOA1, CRTAM, UBE2E3, HAGHL, CD160, PIK3CG, GEMIN7, SH2D2A, ACTN4, IKZF3, TGIF1, NELFCD, NPC1, KLRF1, TMEM171, LYST, C12orf75, MICAL2, FCRL3, CAPN12, CYTH3, TBK1, SRGN, VAV3, TCOF1, APOBEC3G, APOBEC3C, CD84, BAZ2B, IFNG, HLA-DRB1, ARPC5L, GNGT2, ZBTB38, VNN2, MCTP2, TBX21, OASL, SAMD3, SKAP2, NCR1, NHERF1, SLAMF7, GSTP1, SLC25A4

Column: mmc3.xlsx-6_Blood_-_Cluster_Markers-Unnamed_42
Genes (515): ZNF609, TYSND1, CERS6, NUAK2, ID3, MT3, LEPROTL1, TMEM263, ISYNA1, TMEM131, IFNGR2, HSD17B12, POP5, LYRM4, AGBL3, EIF3H, PLCG1, CD8B, C1QBP, LTBP3, PCNT, GNPDA1, MRTO4, PFDN5, SERTAD2, ZNF22, STRADB, LBH, NUDT2, FAM117B, RIN3, TRMT10B, CCDC152, CNN3, LEF1, GSTM3, ATP8A1, TSGA10, ARHGEF9, RSL1D1, CARF, PAQR8, BCAS4, SPINT2, CMSS1, RIC1, C6, S100B, ST6GALNAC4, CEP68, BCL11B, SLC16A10, GNL3, KCNQ1, TM7SF2, BBS2, FAM162A, PADI4, ADAMTS10, SLC25A45, DPH5, NACA, PRDX6, LDLRAP1, FASTKD4, ACSM3, CEP63, APBB1, RALGPS2, MAL, HSPE1, TTN, CLNS1A, LMBR1, ZNF493, HAGHL, PLAG1, HSP90AB1, HLA-DOA, CRTAM, BTF3, CEP41, PASK, CLCN3, TRMT13, PPM1N, RNF144A, GRAP2, RIC3, CD79A, NHLRC3, ZNF581, TFAP4, BEND5, HSBP1L1, ZNF827, UXT, SUPT3H, NOPCHAP1, A1BG, CRLF3, CCDC106, CHCHD10, GSTM2, ZMYM2, LCLAT1, SNRK, DBN1, RRP15, TGIF2, BTG1, ANTKMT, FABP5, STAG3, METAP1D, PAK1IP1, ITM2C, SLC39A10, ZNF101, APEX1, ICE2, SDCCAG8, EPHA1, AMIGO2, GALNT2, PRKCA, SNRPN, RNF138, ZNF880, AFG3L2, THYN1, LDHB, ORMDL3, ZNF550, APBA2, TMEM41B, SEPTIN6, PKIG, GPR155, ABLIM1, KAT2A, UQCRB, MTRF1, NSG1, SREBF1, FBXO32, OXNAD1, ZNF708, HRH2, ITFG2, FOXO1, RUNX2, TMEM220, NAA16, MBD5, LRRN3, METTL21A, KLRK1, NELL2, POLR1C, JAML, RCC1, SCML4, TATDN1, FARSB, RNF157, DSEL, SLC16A7, CELA1, MXRA8, EIF3L, TOB1, CFAP68, ADPRM, TAF4B, BEX4, NOSIP, RGCC, SLC7A6, SFXN4, VIPR1, UXS1, FCMR, USP11, ZSCAN18, ZNF439, RING1, TMEM123, DNAJA3, RGS10, ZNF141, PAK1, CCT2, ZNF496, ALKBH2, EIF1AX, LGALS3BP, AK5, CTSW, LGMN, EXOSC5, PCSK5, COX4I1, UNC45B, TNK1, THEMIS, FLT3LG, AHCY, ANKRD26, NBPF1, POMC, QTRT1, IMPDH2, ADAMTS6, EEF1G, EIF2S3, MSH2, AKTIP, PTPRK, SLC2A11, CD27, CAMK4, ATP6V0E2, LYRM7, GAMT, TMEM14C, NUCB2, GPATCH4, TSPAN3, FLNB, ZBED5, IVD, RBFA, ABCB1, KLHL6, IGSF8, OPN3, SERINC5, GCC2, MICU3, ATF7IP2, ARMCX2, SCCPDH, HEMK2, IL17RA, AGL, UQCRH, MRPS25, CIAPIN1, KLRC4, H4C3, REG4, NT5C3B, SNN, RAB24, TRABD2A, MLLT3, SELL, AMN, ERCC6L2, XRRA1, PNPO, ZFP14, SPATC1L, SCML1, YBEY, LINS1, PIK3CD, THAP2, RASA2, YBX3, CLMB, TPST1, PLPP1, SERPINB6, OMA1, CEP170, SNX9, RDH14, CPA5, TTC14, RHOH, LYRM9, SMARCD3, CUX1, FAM216A, PDE3B, TMEM204, BOD1, C12orf57, RGL4, THG1L, FBP1, FBRS, ZNF529, MMAB, MAML2, NAT9, MGAT4A, CCR7, BACH2, UBAC2, PRKAR1B, ZNF10, ZBTB4, OGT, SARAF, AIF1, THEM4, HSPD1, ZNF91, EIF3E, PNISR, TTC24, PUM3, ZNF429, LUC7L3, IFITM3, ITGA6, CD248, CCT3, HSPH1, LSM5, PLAC8, ZNF512, NSA2, TAF1D, DGKD, HOOK2, DIP2A, ST13, COA1, PDE7A, PLXDC1, ZNF302, HLTF, ALDH5A1, ZBTB20, TGFBR2, BCKDHB, GRAMD1A, IFT38, TRDMT1, ZMYND8, WDR75, ALKBH7, NHP2, PDE6B, MDN1, PCSK1N, LSR, PREPL, PLEKHB1, IL6ST, NPM3, ACTN1, HSCB, RCAN3, SERPINF1, CITED4, EPHX2, PRMT2, DNMT3A, NME2, NFKBIZ, HSD17B8, MPP7, STX16, MEST, SMPD1, IGF1R, DNAH6, SFXN1, MPHOSPH9, TCEAL4, SH3YL1, SMAP2, ITK, SLC27A5, TCF7, NCF1, EEF1B2, SLC12A6, PKN2, AEBP1, KLF7, ZNF69, NBEAL1, TCEA3, SPNS3, ZNF506, MAGEF1, ZMAT1, N4BP3, CARS1, TMIGD2, WDR43, TSPAN4, UBTF, NOG, IL7R, SPINK2, PABPC1, MRRF, TXK, MT1F, LSM2, CCDC57, LAIR1, UBE2E2, PATZ1, SATB1, BEX2, HMG20A, SLC38A2, ATM, ANXA2R, FCER1G, CLEC11A, RAB3GAP1, MLXIP, HSPB1, MTERF4, GGT7, CD9, YPEL2, FASTKD2, PHGDH, RAB30, TBCK, LTA4H, MTR, DENND6B, CDCA7L, LTB, FBL, COMMD6, TPT1, AMIGO1, CENPV, MRPL1, SIRPG, MZF1, LTA, CYB5A, CD7, POLM, ZNF677, AP1M1, TMEM106B, PCED1B, TTC3, STMN1, TSPAN32, CCDC102B, DENND2D, SERP1, TRAP1, NT5E, ZNF397, TOP1MT, CD96, ARL2, NPM1, ABI2, SYNGAP1, AGMAT, NPAT, CD8A, EIF4EBP3, KDM6B, HSF2, IGFBP6, LMO7, STK17A, CPNE2, CASP10, PGAP2, TNRC6C, TRIM44, KLF13, PIK3IP1, NFKB1, FOXP1, PDK1, CD55, PLA2G12A, NDFIP1, CCDC141, ZNF814, GYPC, LIMD2, TMEM243, U2AF1L4, NRIP1, ABCD2, ST3GAL1, TCEAL3, NR3C2, FXYD2, IMMP2L, PPA1, PYGB, ECRG4, ZNF749, BZW2, HOOK1, COX7C, DIP2B, SETD1B, MYC, PPP1R3E, PAICS, MAP3K13, ESF1

Column: mmc3.xlsx-6_Blood_-_Cluster_Markers-Unnamed_58
Genes (305): TSPAN15, HPGD, PLAAT3, ANXA1, TNFAIP3, DUSP5, KLRG1, PBX4, MAN1A1, MAPKAPK2, BCL2L1, SKAP2, RAB11FIP1, SYNE2, ELL, NR1D2, CALHM2, GBP5, CCR6, PIP4K2A, ARL4C, RORA, MICAL2, MAF, CFH, S100A11, HELZ, CERK, LTB, ODF2L, NPC1, MYO1F, APOBEC3G, CSRNP1, CCDC107, AUTS2, CTSH, LATS2, CXCR4, SMAD3, GYG1, P2RX5, TNFSF13B, CMC1, ZC3H12A, LAG3, COLQ, FOSL2, CAMK2D, SPIDR, KIF5C, PILRB, CKLF, RHOC, GCHFR, PDE4D, SACM1L, P2RY14, NCR3, NKG7, RAB18, CD81, NSG1, CYB5A, ERN1, IL32, PRDM1, TYROBP, TIPARP, IL12RB2, BHLHE40, B3GNT8, PTGER2, STAT4, DNAJB9, KDSR, GPRIN3, FOSB, BCL7C, ID2, CTSW, VPS37B, MYBL1, SH2D1A, TCOF1, CST7, IL2RB, MBOAT1, FKBP2, TPD52, ACTN4, TGFB1, RRAS2, CTSC, ACP6, ARL14EP, ZFP36, SAMD3, ME1, TMEM171, ABHD15, ZFP36L2, IKZF2, COL6A2, PTPRE, NTN4, SYTL2, RGS3, CD70, ARAP2, ANTXR2, CXCR3, MATK, CD40LG, AHNAK, PLCB1, CACNA2D4, SCRN1, CAPN12, HOPX, PRR5, PPP3CA, SPOCK2, RGS2, FHL3, SPATS2L, PRSS35, S100A4, SLAMF1, PER1, CD151, CHD9, CD96, SESN1, LYAR, TBC1D31, TNF, PTPN4, ELOVL4, AQP3, DUSP2, FOS, RORC, CHST12, CYTH3, IL23R, CLIC1, IER5, IGFBP4, BMAL1, TRIQK, GALM, SIPA1, DENND4C, PMAIP1, KLRB1, IFI44L, GNPDA1, DNAJC1, IL4I1, PRF1, IL7R, YWHAH, SIPA1L1, PLXNC1, ACAA2, LTK, REC8, SMIM14, ELK3, CBLB, TGFBR3, ZBTB16, DYNLT3, PLXND1, PNP, GTF3C1, TNFSF14, PPP2R2B, MS4A1, TGIF1, QTMAN, NR1D1, GZMM, MRPL10, GZMA, ANXA2, ABCB1, CPNE2, IL18RAP, ATF7IP2, GALC, RUNX2, EOMES, LPCAT4, ZNF652, ARHGAP26, PLSCR1, PRKD3, S1PR5, MAPK8IP3, S100A6, DPP4, CEBPD, GSR, SEC24C, NEO1, FKBP11, SLFN12L, ADRB2, STOM, TMEM71, PARP8, IFI44, REEP5, USP45, NRIP1, CREB3L2, PLEK, DUSP1, MAP3K8, PLEKHA5, NEK7, ARL4A, B4GALT1, IKZF3, CXXC5, YWHAQ, RAB6B, FYN, SORBS3, CD69, LGALS3, ERGIC1, CCR5, PERP, CDC42EP3, IL17RE, CCR1, ABCA2, GPR171, CYB561, CCR2, ALOX5AP, CREM, GZMK, SLC4A10, PHACTR2, SETD7, EDEM2, CLDND1, MKNK1, TMIGD2, HCST, CARD11, LST1, XBP1, GAB3, LYSMD2, SH2D2A, BLK, CTSA, TC2N, SEC61B, DDAH2, GDI1, IFNGR1, TMEM65, PTGDR, PLEKHG3, FLT4, DBN1, ZNF831, PTPN22, NFKBIA, PRNP, ANTKMT, FHL1, EML4, ADAM12, EMB, RARG, LMO4, SRGN, CASP1, LUZP1, TLE1, PDE4B, TNFRSF25, NR4A2, FEZ1, JAML, GPR65, SLC20A1, SPTY2D1, IL18R1, SLAMF7, PDCD4, CD74, RELB, MPZL3, KLRF1, ITCH, CXCR6, NCALD

Column: mmc3.xlsx-6_Blood_-_Cluster_Markers-Unnamed_66
Genes (348): NPDC1, PTGER2, HSPA5, ZYX, MAP3K1, LSR, HAPLN3, FKBP1A, KRT1, MAPKAPK3, ZFP36L2, MOSPD3, EEIG1, SH3GL1, SH3BP1, PARL, PFKP, LDHA, KLRK1, CLIC1, STUB1, MEI1, ALKBH5, CD96, RCAN3, M6PR, HOPX, KLRC4, RDH14, ZFP36, NFKBIA, NDUFA7, IL32, NBL1, NDUFB8, GCHFR, PSMA2, MYADM, COA8, PABPC1, PIM1, AHR, CAPG, CCDC86, TMEM14C, TNFAIP3, CD8A, GCSAM, ANXA2, GRK6, GLIPR1, TFDP1, ST6GALNAC4, IGFLR1, FKBP11, ARF1, HMGN4, PCSK1N, CRIP1, CEACAM21, CAPN2, PNMA1, CREBL2, NME2, BABAM1, FBXL16, CRTAP, GPS2, PI16, ADK, CXCR4, S100A11, PPAN, STX10, TSC22D4, CLDND1, GLB1, DNAJB9, FBRS, C1orf162, AHNAK, LIME1, ARPC1B, LDHB, KLF10, CYB561, GABARAPL1, GGA1, SUN2, SRI, ERN1, GDPD5, SLC25A33, SARAF, CSRNP1, ABHD14A, FBXL8, USP46, TIMP1, ENO2, CISH, IL10RA, TESPA1, TNFSF8, S100A4, ZNF683, NR4A2, MAN2B1, VIM, PMF1, CNPY2, KLF6, GALT, RBM27, IFRD2, ANTKMT, TWF2, CTSW, PASK, TNFSF10, KLF2, TTC39C, GMPR2, CEBPB, NT5E, EZR, ANXA5, SLC25A39, GPR171, CITED2, NIBAN1, SEC11C, JUNB, ARRB2, DUSP22, CALHM2, B3GNT2, CAPN12, CARS1, COTL1, SIAH2, STMN3, CANX, TMEM123, ATP8B2, PRNP, ETFB, SYNC, CPNE2, SURF4, HNRNPA0, TNFRSF4, TSR3, FBXW5, GPR155, SCML4, IL4R, VKORC1, S100A10, RNF214, FUT7, PAG1, CD151, TUFM, SMDT1, LTB, LGALS1, CD248, RAP1A, SLF1, NDUFA11, PHB2, YWHAH, MYDGF, ANAPC13, CD82, SFMBT1, SPINT2, AKT3, ISYNA1, PLP2, FXYD7, AKAP17A, CLSTN3, ARHGAP15, DUSP23, DEGS1, SSBP4, PCBP1, HSPA9, ST3GAL1, NSMCE3, MBOAT7, MPRIP, TPI1, PGK1, CBFB, FXYD1, MKRN1, YBX1, TOB1, PDCD4, NDUFA13, TRABD, RNASEK, UBXN11, A1BG, ARL4A, PIM3, COMTD1, DSTN, ANXA1, TRAM1, RTN4, ADAM19, LGALS3, TFPT, DDIT4, EEF1G, SND1, CD7, CHST11, RARA, LMNA, NFKB2, RCBTB2, SH2D3A, CD200R1, NDUFC2, P4HB, PTDSS1, BACC1, RRS1, TMBIM4, TSC22D3, CFAP36, TRIM69, MDFIC, PDIA6, LPCAT4, REEP5, NOSIP, TMEM9B, SNED1, GSTK1, PSMC5, PTPN6, GPR183, CORO7, CD63, TSNAX, TAGLN2, STT3A, PABPC4, SLC71A1, FKBP2, HERPUD1, ITM2C, SMYD2, FXYD2, TRADD, SLC75A1, MTFP1, NAGPA, LST1, SAMM50, LMO4, PFKL, GPS1, SOCS1, CISD2, SUSD4, SRM, HYOU1, GTF3A, SORBS3, EEPD1, CXCR3, GORASP2, UBL3, TCEAL3, EPS8L2, TRAF1, CTSA, MYO1G, CD58, TMX4, IRF9, MT1F, EIF4A1, CD8B, DUSP1, P2RY8, EGLN2, C9, ESYT1, ITGB1, TSTD1, EVL, STAT5A, MGST3, GATA3, NCK2, FXYD5, MCRS1, CHCHD10, MID1IP1, LPGAT1, MTX1, TPD52, FLT3LG, NCR3, HSD17B8, VAMP2, BCAS4, EEF2, ADAM8, FAM50A, MRPL12, NELL2, IL2RG, SEC61A1, JAML, TAP2, BIRC3, HAGHL, CDKN1B, DYNLT3, GLIPR2, MED15, ADSL, XBP1, YBX3, SEPTIN11, CRIP2, MINK1, NSG1, EVI2B, STT3B, CCR8, SCCPDH, IL7R, CD99, CCR4, PLEKHO1, RAB24, KLRC1, PSMD9

Column: mmc4.xlsx-2_Signature_-_Expanded_R-Unnamed_2
Genes (1431): SSNA1, TOM1, ELP5, CNPPD1, ATP1B3, RBBP7, NDUFS6, TRIAP1, CCR7, INSIG1, TRAPPC1, BCAS2, STOM, GPR183, SERPINH1, EVI2A, SF3B4, SRI, GALNT2, MRPL9, TMEM43, SUPT4H1, UBL5, CREBZF, C21orf91, MTERF4, MIDN, PSME2, LITAF, CDC26, CKS2, ID2, RALY, CYSTM1, LMAN2, HINT1, MAT2A, BCL3, AURKAIP1, H4C3, ATP1A1, CTNNB1, PMEPA1, ABCF3, ARPC5L, TNF, MYDGF, MRPS6, NDUFB3, DDX21, SUMO1, TSC22D3, PNPLA8, CCDC174, MCM6, DNAJB1, FYN, LRIF1, IL16, LAMP1, SLIRP, ZFAND2A, EIF5, PSMD7, GABARAPL1, PRNP, IVNS1ABP, CD55, ATP6V1F, CKLF, RBM3, RALGAPA1, PDCD10, DBF4, PPP1R18, SRPRB, FKBP11, TRAF3IP3, TMEM39A, ITPR1, SNRPG, PIK3R1, TXNDC15, EZR, RNPS1, SNRNP27, ELL2, CHCHD7, RAB11A, SESN3, DUSP16, PYURF, ARL14EP, CCT6A, SNX20, SSBP1, CANX, OASL, LSM5, PNISR, HSPA5, UQCR10, RNF114, PRF1, SMIM12, ALOX5AP, CALM2, ANKRD49, CRIP1, SDHC, TMEM14B, DAD1, MATK, PRPF38A, UBE2J2, RASSF1, GLA, ATP8A1, SCAF11, ZNF267, GLS, STUB1, CRBN, PHACTR2, MTSS1, FUT8, GBP5, CXCL13, FKBP1A, BZW1, IFITM1, GCC2, BANP, BSG, FASLG, IRF2, IQGAP2, BTG2, HACD3, KLF6, NFKBIZ, SDF4, ISCU, LRPAP1, P4HB, CTSH, ENC1, KLF2, HLA-DPB1, AFAP1L2, ZNG1B, GSPT1, STAT5A, IDI1, PLK3, GSTP1, FIP1L1, IRF1, ERP44, PDCD4, C16orf54, IL21R, SF3B3, SCNM1, RBM42, RNASEH2C, HSPB1, NRBF2, SS18L2, EOMES, BATF, PRDM1, SYF2, PTMS, NAPA, NDUFV2, ZNF22, CDK6, PBXIP1, CYB5R3, WTAP, NDEL1, POLR2C, FKBP2, ILF2, NUP98, SPTY2D1, RAD23A, CCND3, OSTC, COPS8, NBL1, FAM53C, CHST12, CAPZA2, MGAT4A, NOB1, HDAC1, KRT86, LTAP1, CNIH1, CSK, PLPP5, HTATIP2, NFKB1, SNRPD1, TBC1D4, S100A11, ATP6AP2, SPCS1, CD69, TP53RK, SFT2D2, WRAP73, SAP18, GRSF1, ZNF706, TXNDC9, BUD31, MTMR6, CLIC1, FARSA, ARHGDIB, SKIL, S100A4, ADRM1, TMX1, MIA3, HAUS3, DCTN2, NOL8, H1-3, DAZAP2, ATP6V1E1, NR1D2, DDOST, STK17B, CEBPZ, SNRPB, DDRGK1, ARID4B, REL, HDLBP, ENOSF1, GLG1, SMIM15, SOD1, SDAD1, VPS28, ATF4, MT1X, DDX27, IL9R, H1-4, RHOB, GBP2, LCP2, KDELR2, CANT1, CMTM6, JUND, FAM177A1, PSMG2, COX5B, UBE2S, MRPL21, LDHA, UCP2, DYNLT1, NAP1L1, SAMSN1, KGD4, TMEM248, ANXA2, CHCHD2, PDHB, FURIN, EOLA2, PSMD1, ABLIM1, PCBD1, SNRPB2, LAMTOR3, GALM, BIRC3, MRPL47, TSC22D2, PHF1, SPCS2, ABCG1, TMED9, CEBPD, PSMC6, TUBA1C, MRPL17, NFU1, TBX21, TBC1D10C, DGUOK, CD96, NCDN, POLR2F, NDUFAB1, PER1, RNF187, PELI1, COPB2, PTP4A1, EIF3F, PNP, H2AX, MVP, P2RY8, UQCRFS1, SDCBP, TRAM1, SCAMP2, MEAF6, ELAVL1, RARA, NGRN, DARS1, TUBA1B, CCDC12, FBXO32, TIMM17A, TCF25, NUDT16L1, SEC62, MAGED2, ILK, GSTO1, COXFA4, NR1H2, ITM2A, IL10RA, FKBP4, INPP4B, CNOT7, DUSP4, SERP1, FRG1, PRDX1, AKTIP, S1PR4, SERINC3, SH3BGRL3, DCXR, THAP7, NAMPT, IFI44, CNBP, VCAM1, PSMB6, FADD, PAK2, XCL1, REST, SH2D1A, CXCR6, MMADHC, LAMTOR5, UBE2I, POLR2I, VDAC3, TANK, GIMAP5, WDR46, TSC22D1, GPBP1, CCDC28A, CD2, NDUFA1, UBL7, ARIH1, CCDC90B, TCF7, MTDH, NOP58, NKAP, LMNA, RBM23, HNRNPR, MAP1LC3A, PSMD3, SMU1, CMSS1, RBPJ, TNFSF4, RTCB, UQCRB, ANXA5, HNRNPM, PDLIM4, CCT3, HSPH1, RAN, CDKN1B, AAMP, SUB1, PSMA6, CHD1, CTSA, CLIC3, RAB1B, NDUFA2, KRTCAP2, GTF2F1, HSPE1, ACO2, PTGER4, COX7A2, HLA-DPA1, CDK17, TMEM123, TOX, CD28, AREG, THRAP3, NUDCD2, GADD45G, PNRC2, SFPQ, MZT2B, CPNE3, PIM2, CELF2, EMC10, MT1F, CEP57, JOSD1, CYTIP, GEM, SNRPC, CD27, MRPS26, CAP1, GYG1, PSMD13, ZC3H12A, COX5A, TMEM167A, PREB, CNOT8, HLA-DQA2, ATP6V0E1, CMC1, CFLAR, PLSCR1, MAP3K8, PLIN2, PSMA3, EPC1, FNTA, YTHDF2, PLEKHA2, PSMC2, PSMB8, BANF1, KDM6B, CHIC2, NSFL1C, PSMB2, GID8, TMEM160, JMJD1C, C1QBP, DDX3X, TPR, PDCD2, GMFG, TGIF1, SEC13, TRAF1, AKNA, IFFO2, RIC8A, CDKN2D, DNPH1, MLLT3, TTC1, MGST3, NDUFB1, TMEM179B, HMGB2, NEU1, IKZF1, GPR171, PUF60, IRAG2, B4GALT1, LRRC47, PPP1CA, MRPL22, ETV7, GFUS, TIMM8B, MYLIP, ATP6V1G1, SF3A1, VDAC1, SS18, EFHD2, LAP3, MAP2K2, GTF3C1, RELB, CLTB, DUSP2, ANXA1, RTF1, SEPTIN1, SNU13, XBP1, SDF2, STRAP, MRPS18C, GOLGA4, POLR2A, PRDX3, NINJ1, GCDH, SVIP, ARRDC3, HCST, EIF3H, RASGEF1B, SURF2, SRSF5, TMEM258, NGDN, CHTF8, GPCPD1, EMC4, GABARAP, CCT4, GTF2B, DDX56, SLC1A4, GGA2, NELL2, BAZ1A, MPHOSPH8, SLC52A2, BAX, TNFRSF9, SCAMP3, CMIP, H2AZ1, NAA20, UBALD2, VPS4B, SUN2, BHLHE40, NDUFB7, IL7R, CTLA4, LYAR, GBP4, POLR2L, NDUFA8, CYBA, SH2D2A, ITM2C, CD84, DHX30, CSTB, FAM3C, TTC39C, ADGRG1, TSPYL2, ATF3, RER1, CNPY3, DYNLRB1, GADD45B, PHLDA1, SMARCE1, SSR3, ARPC1A, ARL4A, HMGN1, SAP30BP, SUCLG1, ARPC5, NR3C1, TSPYL1, B3GNT2, MAP1LC3B, MRFAP1, YWHAQ, APOBEC3C, NHP2, ZNF331, COX6B1, NOSIP, CD44, OST4, TSSC4, SOCS1, IFT25, BPGM, TUBA1A, TBCA, G3BP2, RABIF, TMEM208, RNF181, N4BP2L2, TMEM9B, DNAJA1, PIGX, IDS, SHISA5, HLA-DMA, DBI, TVP23B, CAPG, COX20, SRP9, SRPRA, SH3BP1, TOMM7, RBMS1, CCT5, KLRC4, RNMT, GIMAP4, UBA52, PPM1G, NDUFAF3, GIMAP7, CBLB, CCNL1, TOB1, PSMD2, YIPF3, PPP2R5C, CHORDC1, NECAP2, RHBDD2, EAPP, FABP5, SRP14, WDR83OS, TXNDC17, UBE2L6, NAB1, HAX1, JTB, PSMA4, CORO1A, AOAH, HLA-DRB5, PSMC4, DCAF7, PSME3, POLR2K, ERH, RBBP4, MTCH2, PPP1CB, UBE2D3, PNPLA2, FKBP5, YBX3, COX16, GADD45GIP1, CDC14A, METRNL, DNAJB9, HMGB1, TGFB1, TUBA4A, RASAL3, CCND2, DPF2, ITGB1BP1, DEDD2, CD48, LAPTM4A, ELOVL1, PDE4A, SLBP, RAC2, FUS, TRA2A, ARL6IP5, COMMD6, CIAO1, SEC14L1, ISG15, MRPL57, CD7, PYHIN1, IFI27L2, CLEC2B, H1-10, RBX1, HSPA1A, SECISBP2L, ELOVL5, REEP5, CDK2AP2, TFIP11, POR, EIF6, TMA7, NEDD8, CITED2, PSMD6, STOML2, HERPUD1, HSPA1B, NFE2L2, ATRX, CCR5, PET100, TBCD, TMEM59, ADH5, KBTBD2, SAFB, SLC35B1, MRPL18, CLTA, ZNF24, SERTAD1, DUSP1, BRD2, RORA, PITPNB, MRPL52, SLC2A3, SSU72, HLA-DQA1, TIMM10, PIM1, LSM10, UQCR11, ADSS2, PSMA5, SIRPG, HMGN3, PMAIP1, SERPINB1, SNRNP40, CLK4, CMTM7, ICOS, GZMK, HNRNPUL1, DRG1, DNAJB6, POLR2E, BLVRA, TSG101, CREM, STX11, PSMC5, YWHAB, SLFN5, NUDT21, CCT7, NAA38, CBX3, PRDX5, TUSC2, EDF1, PRPF6, NUCKS1, CACYBP, SLC25A3, FLT3LG, STAT1, SPCS3, ODC1, PPID, UBB, SNRPD3, PSIP1, ANKRD37, SNX1, MAPRE1, SH3BGRL, NDUFC1, SQSTM1, SRSF2, PHAX, EML4, C12orf57, LAG3, HGSNAT, PDE4D, DNAJB4, RNF138, ARL6IP4, FOSL2, RASGRP1, CLK1, TNFSF9, IER2, RABAC1, TMCO1, SYTL3, IFI16, CIRBP, IER5L, TOLLIP, CNOT6L, ITGB2, UBXN4, NDUFB4, PRR13, VTI1B, MRPL20, CXCR3, ADK, SAR1B, IRF2BP2, NELFE, RANGAP1, ERLEC1, EIF1B, PPP1R14B, UBE2F, JMY, ASNSD1, PPP1R2, ANXA11, RNF145, TSPO, EFCAB14, U2AF1, MED28, TNFRSF18, G3BP1, COX6C, HNRNPLL, EIF3I, PDE4DIP, SEPTIN7, ZFP36L1, VPS35, TIFA, PTPN7, ARID5A, SH3KBP1, PACSIN2, EVL, EID1, NDUFA6, HNRNPU, SKP1, PFDN5, RNASET2, PTPRN2, SIVA1, UBE2E3, PTPN22, HLA-F, NFKBIA, SYTL2, TOPORS, IGFLR1, WHAMM, TLK1, BAG3, IFI44L, MRPS2, MRPS7, APOBEC3G, YPEL5, PSMC3, PDCD1, PON2, SAT1, EEF1B2, ATP6V0D1, BACH2, ABT1, ARL2BP, PHB1, UNC45A, ASMTL, CD59, SNAP23, LAYN, ZFP36, TCEA1, BIRC2, PLEK, RBIS, EIF1AX, PFDN1, EIF3J, TAF1D, NUTF2, CHTOP, MRPS15, H1-2, RNH1, NOL7, ADI1, SIT1, TLE5, IFI27, CWC15, SRSF3, ARFGAP2, TRMT112, HSP90AA1, CENPC, TSN, SEC11C, PIM3, COX7C, POMP, EIF4E2, PEF1, CTR9, CCT8, DERL2, DUSP10, PCBP1, TUBB4B, KLRG1, ADGRE5, SASH3, ARLN, DDIT3, TNFAIP3, MRPL13, PLAAT4, NBEAL1, LRRC41, PSMB1, PDE4B, KLRC2, HLA-DRA, CDIPT, ODF2L, SEC11A, CARHSP1, HBP1, VMA22, NAGK, POLR1D, TOMM5, BST2, PSME1, FAU, COX8A, NBR1, DNAJC8, CNN2, HSD17B10, FDPS, NDUFS2, COTL1, FXYD2, KLRD1, TRAPPC3, SRSF7, PFKFB3, P2RY10, OGFR, SLC25A5, SF3A3, NIBAN1, CARS1, PDIA6, PSMF1, EMC6, BIN1, DYNLL1, XRCC5, MRPL43, CYCS, BTN3A2, TRIM27, EIF4A2, ENTPD1, WIPI2, SURF4, SLAMF1, HNRNPA0, LSM7, ACIN1, H2AC6, APLP2, SCAND1, MX1, NEMF, XRN2, KLRC1, JAK1, TWF2, SETD2, MED30, MRPL55, UBA1, IFI35, GNL1, PGK1, STAM, COPS6, DENR, OS9, KDM2A, TMED2, LSP1, PTGES3, EMC7, PPP2R1A, ACD, PSMC1, CCDC167, NAA50, COMMD8, IMP3, CD8B, CCNT1, RDH11, ITGB1, CCNDBP1, ZYX, NAP1L4, RCSD1, APBB1IP, GLUL, HAVCR2, TRAPPC2L, MYL12A, USP18, KPNA2, FOS, LSM3, ANXA7, PSMD4, CALM3, UBE2B, TRAT1, MDH1, IRF7, NDUFA5, BTG3, WAS, GSTM1, HMGN2, SLA2, TBCC, IL4R, FAM32A, CARD16, AKIRIN1, NUDC, TIGIT, SPTBN1, DNTTIP2, ACP1, C14orf119, SIRAL2, NICOL1, XAB2, SBDS, CLNS1A, U2SURP, RALA, PTOV1, PIGT, AKAP9, SPOCK2, HSP90B1, MCL1, SIRT7, HSPA6, CRTAM, KCNA3, SF3B6, GNG2, PRKAR1A, VTA1, FAS, SYAP1, PGAM1, NOC2L, UFM1, TAGLN2, VPS37B, PDIA4, MCOLN2, ITGA4, SEC61B, ACP5, SLC16A3, GLUD1, CYC1, RHEB, BACH1, IL32, TRA2B, NDUFA3, NSMCE3, ZNRF1, RRAGA, RGCC, PCNP, BCLAF1, ERF, SERF2, DUSP11, SNX17, COMMD5, LYST, NXT1, SNRPE, LAMTOR1, MYADM, CD63, JMJD6, G6PD, BRK1, PARK7, AHSA1, RFTN1, NDUFA12, MRPL28, ANKRD12, RAB27A, PDE3B, AP1M1, HCLS1, MRPL10, JUN, PDCD5, ITGAE, TMEM140, ADAR, ISCA1, NOP10, NDUFB2, DOK2, HM13, PHF5A, ARF4, MBP, MAF, GNAI2, SF1, CLEC2D, AHI1, AASDHPPT, CD2BP2, CYP20A1, KLHDC2, HARS1, HLA-DQB1, MRPS16, PEBP1, NDUFB9, PSMD11, TRAPPC4, MARCKSL1, APH1A, BTF3L4, ROMO1, SEC61G, GABARAPL2, COX7B, MEA1, CHMP1B, CCNH, DDX46, GZMM, DKK3, JAML, TIPARP, SLC7A5, CD247, EMD, NELFCD, SARAF, MAGOH, SON, STAT4, EIF4G1, ZMAT2, WSB1, NR4A3, OAS1, IFNG, DNAJC15, WASF2, PSMB5, SNW1, CHMP2A, ECHDC1, COX17, RNF213, GZMA, CTSW, SERPINB9, ASF1A, PPP1R15B, SEC61A1, HERPUD2, DYNLT3, BTN3A3, MED4, SOX4, SQLE, ADPRS, RBM38, PPCS, SIAH2, TMEM115, IFNGR1, UBE2N, RBM5, CD38, AHR, PSMB10, ADSL, CENPE, SRSF9, SAP30, TYMP, ANAPC16, EIF2S1, EIF4A3, OTUB1, EIF4E, COX6A1, KPNA1, FOXP1, LSM1, SLC38A2, SF3B2, PSMD8, SYPL1, ZC3H18, CDC123, MRPL41, BAG6, MTHFD2, CSRNP1, LGALS3, KDM5A, UQCRC1, CDC42EP3, CD5, RRP7A, SIK3, PAF1, S100A10, COA3, ZBED2, SLC3A2, PRDX6, AQP3, STAT3, DPY30, PHPT1, THYN1, SNX9, YPEL3, C1D, OXCT1, NR4A1, SUGT1, DTHD1, MRFAP1L1, PPIB, ZNF146, FIS1, DDB1, CXCR4, CCDC85B, GLOD4, MLEC, NACA, RAB11FIP1, CSF1, PDCD6, LRRFIP2, SAMM50, PRDX2, PRR5L, AP2S1, SOCS3, RAB21, RABGAP1L, IFITM2, GTF2A2, LIMD2, DUSP5, EMC3, XRCC6, ANAPC5, UBE2D1, TMEM70, ZFAND5, FOSB, TALDO1, SPTAN1, PPP1R11, MAPK1IP1L, MICOS13, TPD52L2, CDC40, AP2M1, SATB1, CCDC59, PRPF31, H2AC20, MRPL51, IFITM3, FBXW2, GATA3, NDUFS3, COPZ1, UQCRQ, HSP90AB1, USP36, GNLY, HSPA8, SRP68, PWP1, NFKB2, IER5, MAT2B, FGD3, GNG5, TINF2, TNFSF10, RNF19A, MED10, NCF4, ARHGDIA, VPS4A, TRMO, GRAMD1A, KIR2DL4, MT2A, TSPAN14, RAB9A, GPR65, DLD, RNF139, CRIPT, RGS2, EIF4A1, NR4A2, TOX4, ARF5, DDX18, SLA, BTF3, ANAPC11, GOLIM4, LSM6, DBNL, CDK16, SMDT1, TAGAP, LSM8, MRPL4, ITGA1, PPP1R15A, MRPL33, SNRNP200, AMD1, EPSTI1, CAMK4, ELF1, IFRD1, CDC37L1, EEF1D, OVCA2, IFNAR2, WDR18, POLR2J, LDLRAD4, COPE, RGS1, EGR1, VOPP1, SUMO2, GIMAP2, GATC, SNAP47, SIPA1L1, TXNL1, MORF4L2, MRPL16, HSPD1, ZC3HAV1, AZIN1, ETF1, STIP1, C11orf58, IFI6, ZNF638, IK, CCPG1, HPGD, RSRC2, LRP10, CDKN1A, PTPRCAP, SYNGR2, KLRB1, GTF3C6, SNX6, LAMTOR2, MRPS12, JUNB, LEPROTL1, HSBP1, PPP4C, TUFM, PLPP1, GPSM3, IL2RB, EIF5A, ISG20, PSMB9, IMPDH2, TCP1, SNRPF
